Paper: PMC7720039 (part 2 of 5)
Source: Rummagene, which extracts columns of genes from supplementary tables. Genes are given as human symbols even where the study used another organism, and not in the table's order.

Column: 13045_2020_1013_MOESM5_ESM.xlsx-Tissue_Enriched-Protein
Caption: A total of 24**5**  Additional file 5: Table S4. Tissue-enriched proteins related to Fig. 3 and Figure S3
Genes (2421): SDHAF2, MT1F, TFB2M, VMA12, MAP4K4, SLC4A4, KIF5C, CADM2, COL24A1, RPL12, HLA-DRB3, FANCI, ISCA1, FBLL1, CLSTN1, SLC43A1, MELK, ATAD3B, PUDP, SYN3, ATP6V1C2, ATP6V1B1, BRCC3, RAB6C, CRYBG3, CRTC2, FIBP, CTRL, KIF15, PEX5L, MACROD2, ALDH6A1, LGALS2, KCNN3, NUDT10, HABP4, CWC15, CASD1, SLC38A1, ENSA, ZNG1F, WHRN, SLC25A15, PHYH, DESI1, POF1B, PEX3, QKI, ABAT, MED1, PDK4, CHCHD7, TRPM4, HCN1, ECHS1, TMEM115, FRY, ADAMTS1, TCEAL2, PAG1, RAD18, DEFA5, ALOX15, NCAM1, DAPK3, HSDL1, TMPRSS2, FNDC3B, APBA1, BCAN, RHBDF1, TUBB3, ERBB2, MAP1LC3B2, OGT, TRIP4, ITGB8, ANTXR2, TTC5, ACBD7, PDLIM2, MRPS18A, ST18, GRHL2, FSD1L, CHURC1, KAZN, HNRNPCL3, SPRR2F, USH1C, LYNX1, CYP4V2, CCL14, SRSF2, VTI1B, ABCA3, FAM114A2, LGALS12, SELENOK, ECHDC3, ADCY2, UCK1, NECTIN1, MAN1A1, SCN3B, VSIG4, CPB1, PLA2G12B, PPP1R10, KRT9, IDS, PRKACG, CRIP2, POFUT4, CRYBA1, MAN1A2, STAG2, TIMM23, MYO19, HACE1, LYSMD1, MED23, INHBB, PJA2, MOV10, RAC3, ATPAF1, ACSM5, DDX10, GALNT7, TBC1D15, SFT2D3, CALM1, COA5, SHMT2, MTSS2, NOVA2, RAB3C, FUT8, CLDN2, PIP5K1B, PDIA6, CHMP7, CELA3B, NDUFC2, FBXL18, DHX58, CDK1, BHMT, ACSM2A, GLB1L2, WASHC2A, KRT23, AKAP1, CCZ1B, HPD, CELA2A, AAMDC, TSPAN6, DPEP1, RANBP6, LOXL1, MAP2K7, DHFR, CRYAB, PDIA2, PTGES, AQP9, NDRG4, CPA1, ACAA2, PBLD, FMN2, GLOD5, STEAP2, GNB1, EPB41L3, GPC3, AP4M1, TCEAL1, SERPINI2, CEL, HDAC6, AGMAT, ST6GALNAC1, HYI, GPBP1, TUBAL3, EOGT, LGALSL, EXOG, PHKG1, SDK1, ALG10, ACTG2, MME, STX2, POPDC1, HLA-DRB1, GDF15, SHCBP1L, FPGT, FOXK1, MBD1, EPHX2, GDA, LRBA, KNTC1, ALDH1L2, CYP2A6, PRRT1, DPP9, DBI, TEX2, AADAC, VSIG2, PADI3, SULF1, ANKRD13A, ADAMDEC1, MRAS, C2CD2L, FGL1, CCDC85C, PRRC2C, NAALADL2, RAB29, ARMCX2, ATP1A2, CHMP1B, FGF12, SNTA1, SCAND3, DSG1, PPFIA4, CTU2, ACYP2, ITPRID2, HMGA1, CHST14, ANPEP, GPRC5C, MT-ATP8, GPR82, MBOAT2, S100A2, STK11IP, CUL7, TUBB1, RAB3IP, PIP, LGI1, SPCS1, DMRTC2, MASP1, CRABP2, SLC38A3, BEND3, CHL1, PEX6, KIT, PHYHIPL, MOCOS, MYL3, RAP2C, SERPINF1, TCF12, ATRN, IFT140, ACAP1, EGFL7, VIL1, DENND5B, C1QTNF5, ACO1, ANGPT2, SLC16A2, TSPAN31, ZNF655, LDB1, CDH17, IVL, UGT2B4, GLS, KDM6A, RBSN, LGALS8, SLC67A1, STAP2, CPLX1, FST, PDZK1, OPALIN, WDR17, DAB2, STX1B, MRPL51, ARHGAP10, TMEFF2, COTL1, MT1H, CLIC3, TC2N, ABLIM2, CEP170B, SOD1, TUBB2B, GAS7, SNUPN, RPL23A, C2CD2, HLA-B, GNAZ, FBXL16, UGT1A6, GOLM2, HSPB2, GKN2, ADO, RYR2, MB21D2, TMEM176B, SUMF1, FUOM, CNIH4, AVL9, CRTC3, TAF7, ECHDC2, GOLPH3L, DPP6, RPL8, PPP1R3G, LRRC42, MRPL47, RASA4, MT1X, TAF5, F8A1, TARS2, AZGP1, WDR89, DAXX, MAPT, SLX4IP, PRRT2, AGAP3, TPP1, ADGRL3, CFP, MYOT, PRAMEF27, ADCK1, PLA2G1B, DSG3, DENND2D, PCOLCE, GIMAP8, SLC22A11, KHDRBS3, MAN1C1, ATP2B1, NKX3-1, FABP3, KCNJ10, ADH6, BSDC1, CAPN9, YIF1A, DENND5A, NHERF1, BRAT1, CD40, INPP4A, PNLIP, HERPUD1, NAP1L5, GNAI1, ANKRD2, LENG9, LIPF, SARNP, PLEKHD1, RAB3B, CSTA, NKX2-8, GEMIN4, NFIX, PPM1E, PPFIA2, CKMT1A, GSDMB, AK6, UPK3A, C1orf50, ITPKA, SRPX2, SIGMAR1, UPK3BL1, PNLIPRP1, MUC13, CUX1, HMG20A, ISG15, SRR, TTC28, LMNA, NEMF, CADM3, PDXDC1, NFYA, DPH2, MTPAP, HYCC2, NAGS, GPR37L1, SMCR8, PEX11A, CAMSAP2, WIPF3, TRMU, STEAP1, GNG4, DCLK2, NECAP1, TTC36, ERICH5, USP16, GIGYF2, CPTP, ASTN1, SYNGR1, DECR2, HAO1, NSMCE3, EPB41L1, UNC45B, MRPS22, SCGN, IQSEC1, SECISBP2L, SUDS3, GGT1, STING1, GTPBP6, LBR, PCMTD1, AIFM1, PLEKHB1, KANK3, CELA3A, SFXN2, PLPP6, CCDC30, GPATCH8, CYFIP2, ZNF598, CHI3L1, SLC17A3, NDUFAF5, HNF4A, SPRR1B, DNAJC21, CYP11A1, EPG5, PGPEP1, SPATS2, MTSS1, RPS6KA5, AKR1C4, FLRT3, KIFBP, MAP1B, CEND1, MVK, INTS1, ABCC3, TSSC4, IRS2, IER5, CYP4F22, NRCAM, ATP2A1, EFR3B, CYP4F11, ARHGDIA, RDH12, UPB1, ATP8A1, ICAM1, SLC24A4, SYT11, GOLM1, NTAN1, PLXNB1, DNAJC10, UTP20, GABBR1, CACNA2D2, GRAP2, NUAK1, NSUN5, SUOX, CCDC88B, GRIA2, CNTN1, PRKAA2, RBM4B, PARP12, RPL29, MYBPH, ATP1B2, GUF1, SEZ6L, AGER, SLC6A17, GSTA2, TFAM, FAF2, ZC2HC1A, ADAP1, FCRL5, TNNC1, SRSF5, SLC2A13, DAGLB, GYG2, S100A7, MISP, RNF14, ANXA10, ELMOD1, CAVIN4, CRYM, MEGF6, SMC6, SAP130, TRIM2, RPL3L, SLC7A14, ACP5, PALM, CISD3, DNAJB9, GATM, LGI3, MAP7D3, USP25, HSPA4L, COLEC11, MPZL2, MT1G, S100P, CYP2B6, MYH4, CYP2J2, SLC5A3, CDH2, MMAA, CAST, NFIB, SLC12A3, TRIM33, ERP27, KIF22, GOT1, AS3MT, FMO4, OLFM1, PLEKHM2, FLT1, CRISPLD2, STBD1, MSI1, RHCG, TAF4, HLA-DMA, ZMAT2, SCAMP5, AKT3, C18orf63, TMEM35A, SPATA7, CLPS, TRIM29, DNAAF10, USP46, F7, RAP1GAP2, YPEL5, FAM186B, ZNF732, ADGRA2, KTN1, ACTR2, DPY19L3, TST, CCDC61, ANGPTL4, RNF40, AP3M2, RBM23, KCTD14, KLF5, MMP12, PEBP4, CYSTM1, ACBD6, ADARB1, COX11, CYTH1, LPIN2, PPM1H, TFPI, APOH, KIF3B, NEDD1, MESD, WDR48, ARHGAP21, ROBO1, KIAA1549L, GLUL, ELMO3, EXOC6B, GKAP1, MAD1L1, STC2, THAP4, AP5M1, CTSF, HNF1B, PYM1, SPINK5, TCAP, KBTBD11, CDC50B, CENPE, TSC2, PPY, COPG1, CLIC5, SHROOM2, GLUD2, C6orf132, CCM2, TELO2, GPR158, SIK3, FEM1C, STK32C, PLEK, TMEM177, SDR16C5, ASPA, CFHR2, SFTPA2, RCOR3, KANK4, BIRC6, IDNK, KIF13A, ADH7, EFHD1, FAAH, ZDHHC3, MOG, SLC12A9, CMC4, SESTD1, N4BP1, PSMG4, CEP164, TRAPPC10, TRIM3, POLA2, PICK1, C2orf72, AIG1, GTF2E2, FLAD1, TSLIG3C, WASF1, ZCCHC3, EEIG1, NQO2, DNAJC5, AFTPH, ACBD5, SERINC5, CIAO2A, MEN1, MBLAC2, ZBTB20, PLXNA4, TMT1A, TSTD1, SPCS3, CHCHD1, STXBP1, CDH6, KCTD21, GPAT3, GAA, CYP7B1, CLDN3, TEP1, TAF15, ZRANB2, BDH1, SUN1, BBS1, YBX2, PALMD, TMEM51, PRKAB2, QRSL1, PRKD1, FOLH1, INS, GABRB1, FAM3B, KIAA0513, PPIP5K1, TFF2, RTKN2, TNNT3, SYN1, NCAM2, ALG11, MUC5B, NRGN, TMEM9, SEMG1, LPCAT1, NCDN, PFKFB1, COX7A1, SLC30A1, UTP15, TRARG1, CNOT2, HEATR6, ACSM1, DDHD2, CPZ, CEBPZ, RNF20, CEP41, PRSS3, NPY, SRPX, ANK2, CALML4, MTCL3, NADK2, PPIL3, TDRD6, ENTPD2, RAB39B, FGF1, NCOA5, DMAC1, L1TD1, GABRA1, PLCB4, FASTKD1, CALCOCO2, HCLS1, AXL, PARP1, PITPNM3, PICALM, RGCC, FOXP4, CARS2, MYH15, SLC6A1, FTL, NAPB, PCDHGC3, ADHFE1, SKIC3, SMAD2, FSTL1, PPP1R11, HOMEZ, CEP290, TRAM1, ACOX1, TIPE2, ALDH2, KLHL42, P2RY12, BDH2, AIFM2, PCSK1, GAS2, MARS2, RDH16, NOTCH1, AVEN, DOCK8, MST1R, LFNG, LANCL2, SH3BP5, SPPL2A, TCAF2, HECTD4, FBXO6, B4GALT4, NPHS2, AKAP9, FAHD2B, SLC23A1, KCNMA1, FBXL20, G6PC1, TIAL1, ITGB3, UGT1A1, SH2D5, GRIPAP1, AKR1D1, UMAD1, PROM1, CES2, DHRS4, LPCAT3, ITGAL, RFX7, CNTNAP1, KIF1C, IGSF9B, PARD6B, GTPBP10, KRT6C, SNX7, WNT5A, CRYL1, TPO, RFTN2, GPD1, TNNC2, OPHN1, ATCAY, UBE2E2, SEMA4D, SLC22A8, SCO1, USP13, ALOX15B, SLC4A1AP, PFN3, SERPINE1, BPHL, GALT, GSTA4, MIDEAS, SCGB1A1, CHI3L2, RAD23B, GP2, COLEC12, NANS, ELAVL2, GPRC5B, RASSF2, BLTP2, PI15, SP1, LRATD1, HSD3B7, HLA-C, SLC12A4, PDE4B, TTI1, IMPA2, CYP1B1, CASQ2, SLC13A3, JPH1, PLCB2, SLC25A20, SGSM3, PACSIN1, UGP2, GCNT1, VSNL1, SPOCD1, ARHGEF18, LRRK2, UQCC3, TSPAN7, SRGAP2, SRL, UGT2B15, SORT1, SNRPA, KLHL24, SWAP70, CALML5, DHTKD1, PANX1, UBE2C, DLG2, SYT7, GGT7, ABCD4, PI16, HPCA, PCK2, TRIM46, PHAF1, NENF, CYP2E1, LYVE1, ADCY8, KLHL41, TFF1, HSD17B4, MAP6D1, SPRR1A, PLCL1, UGT1A8, ADIRF, AMBP, MAOB, PTPN9, HAX1, RAP1GAP, PPCDC, SLC37A4, DDX43, TMEM87B, TPRG1L, BET1L, HEXB, LRRC8D, DNAAF2, ICA1, GP1BA, KHK, RMDN2, TMEM184C, ANXA8, ADGRB1, RPL7A, RAMAC, CRELD2, TMEM97, IGSF21, CARD11, SOAT1, TRMT1L, COXFA4L3, PENK, HKDC1, RAPGEF2, MYO7B, TMT1B, ELAVL3, RFLNB, PATJ, MAP1LC3A, PLA2G7, PRUNE2, CA9, MT1E, CAND2, GAB1, REPIN1, ELAPOR1, MUC6, SLC4A2, SLC44A4, HPGD, ARID1B, CLCN6, TPD52L2, CAMK2B, CNST, RAB43, TMEM256, SH3GL2, STARD3, MICAL3, AKAP10, PLEKHF1, ALDH1L1, ZNF629, DKK3, SDSL, SLCO1B1, ASGR2, HSDL2, SYNPO2L, PHF24, ATOX1, SPRR2D, FGFBP1, TDP2, DGKG, DIDO1, TGFB1, AJM1, NEFH, CXCL12, KLK1, GFUS, TNIP1, CRABP1, TSPAN1, SLC6A19, DMXL2, SPRYD7, PPIL2, PSMA7, GMPPB, CES3, DPP4, KLHL40, SRGAP3, PLEKHA2, PRSS2, THBS4, TYMS, NDUFAF8, TSPAN15, KATNB1, RPGRIP1L, CYP4F12, CLEC4G, MAG, DGKB, MFSD6, NOAZFP, MCC, HEPACAM, USP40, CTRC, REEP5, MYOM3, DNAJC25, CNOT10, SPRYD4, DECR1, RBP5, SYNRG, ACAD11, DTX3, CADM4, ATP11B, ARSF, MYOM1, PSMD6, EXOC7, KCNQ2, TUBB4B, AGPAT2, MBP, HBZ, RXRB, RHPN2, DCXR, SMAD5, SEMG2, RBKS, TRIM65, KLHL14, SCG5, GGACT, CDH10, TNR, TM9SF2, GCSAM, NRN1, SLC22A1, PDE4D, ASPG, LRRC19, THRAP3, KRT1, UGT2A3, KRT4, CYB561, CTF1, HMGN1, NSF, PRRC2A, BICRAL, SDK2, TEAD3, CAVIN3, CNTFR, TRPV2, MYLK2, TSLIG1, MYL4, SCUBE2, ASS1, PALM2AKAP2, KEAP1, SNRNP27, CADPS2, MPDU1, RCE1, RMDN3, MARCO, SLC27A2, C1orf198, SQLE, ITM2C, UQCC1, SMPD3, MYH2, AKAP19, IDUA, SHISA4, SRCIN1, PDK2, ATP2B3, STXBP5L, CYP2C8, SYN2, PDF, OSBPL11, VGF, ATP5IF1, PPP1R14D, RPL23, PGAM2, ALOX5AP, CLEC4M, ITFG1, LZTS1, SCO2, REG1A, PCBD1, HSD17B7, NFASC, CPQ, SV2A, SEC22B, FZD7, DHRS13, SPON2, SMC4, LDB3, DMTN, CFAP53, LASP1, NOP2, RPS11, PAQR4, RCC1L, FMC1, COQ8B, ODR4, CNTN2, PITX1, LSAMP, MSLN, ARB2A, CPNE6, SPATA2, NFKBIA, CHD1, SORD, LPIN1, GSS, RAB11FIP2, NPTXR, HLCS, POP1, SLC7A5, CCL18, STX17, AGA, TENT4B, PHKA1, ARHGDIB, EIF3B, HERC2, TACC3, NPTX1, SACM1L, UGT2B17, TLE5, GPM6B, CHEK2, RPS3A, HLA-A, PAK5, DHX32, CMIP, NEFL, TDRKH, KCTD16, UGT3A1, ZMYND10, GALNT5, ARG1, SLC22A6, RPH3A, SMARCE1, HAUS5, APOBEC3F, COG8, ZG16, SLC22A9, SGCA, DYNLT4, CNOT6L, PAXBP1, UXS1, MATN2, SGCG, SYNGR3, NLRP2, SLC8A2, LAMC3, ABHD6, POR, TSLIG2, TXNL4A, GLYATL1, CACNB3, NPDC1, TBX3, ANO7, RPL27, ZC3H15, SPOCK1, SNAP25, SLC13A2, SLC27A6, CRK, CEP43, RAP1GDS1, ABCA6, CDC23, MYL11, TBXAS1, KLK11, JPT2, NUF2, SPINK1, BRI3BP, ERO1B, SLC8A1, RPS27A, STXBP4, SI, TUBA3C, AMACR, CD209, PFDN2, TMED8, SYPL2, SRBD1, RILPL1, RYR1, NEDD4, ITLN1, TESC, P3H3, SPG7, HAL, DDX19B, ARL6IP5, MSMO1, THNSL1, PCSK1N, QPRT, CARD16, ERG28, EXOSC3, KLHDC7A, HPCAL4, DYNC1I1, SFXN5, CYP2C18, ATG14, CDKAL1, PRSS23, HMGB1, SCARB1, ACSL5, CCK, FCN1, B3GNT7, TIGD4, SHMT1, NMNAT3, TSPAN8, MCUR1, SH3GL3, IGLON5, SLC4A10, NFATC1, SLC35D1, PNPLA2, TBC1D1, CANT1, GLYAT, GOLGA8O, COLGALT2, TINAG, FABP6, DDX53, GP9, RPL7, ICAM5, CEACAM1, PTPRZ1, RTN2, CLCA2, CPEB4, RGS7, TPCN1, CUL3, SPP1, MIMS2, AADAT, ANKMY2, LINGO1, PML, UMOD, HEMK2, SEC14L4, GJB1, CADPS, SETD1A, KCTD9, ERRFI1, SPC24, ASL, C4BPB, HEATR5A, ARHGAP6, MPHOSPH8, SFXN4, RPS6KA4, MYO1A, MT2A, HEXD, BCAS2, HHATL, PHPT1, MBL2, LRRC8A, CD48, AGO1, CTNND2, AQP1, C7orf57, AMZ2, TCEA1, GALNT3, UBN1, SLC2A2, MLC1, ABHD17B, DCAF8, SAT2, TBC1D13, CAPRIN1, EHHADH, RPL22L1, SLC25A25, PDRG1, RIDA, PYURF, CLPTM1, ENTPD8, CNNM3, FBXO2, CTIF, HSD17B13, CIT, PITHD1, PAFAH2, LCT, WDR47, ZBTB7A, ZDHHC17, NLGN4X, AKR1C3, ADH4, SLC60A1, ABCA2, MMP7, EHMT2, ACACA, AGMO, BOP1, IGFBP4, GLYCTK, MTG1, PYGO2, GRHPR, DMWD, UBE2F, NRP2, CFAP57, PRKAR1B, TIPE3, TMEM65, SPRR2A, GNMT, NDUFAF6, CNP, PGR, ENPP3, ZSCAN18, HSD11B1, SHPRH, HAAO, BAAT, GABRG2, TYROBP, CCDC186, GABRA2, RPL10, MRPS30, CFAP36, SERPINB7, TTC39A, CCDC86, ALKBH4, GLA, WIPF2, PCBD2, EIF4EBP1, SLC1A4, SLC22A2, RUNDC3A, CYP3A4, SLC39A5, CNDP2, SLC35E1, SLC34A2, PDGFA, DNAJB5, PTPRJ, UEVLD, NECAB2, MOCS2, RBP1, PRMT8, SULT1E1, JAM2, DDX54, CASQ1, ZFP36L2, CDK7, CRYZL1, EARS2, GNPNAT1, LRRC37B, EVI5L, RIN3, TPRN, JSRP1, NTM, RTN4RL2, ST6GALNAC6, MUC12, DDR1, ALG5, TOR1AIP2, CARHSP1, UBLCP1, ADGRG1, EVA1A, WRN, BKGD, PEMT, SHROOM3, TUBB2A, SLC45A3, BHMT2, CNOT1, GBP6, DPYS, VSIG1, SELENOO, MGME1, COL4A6, AKAP4, SMOC2, SGSH, ADAMTSL4, EXOC3L2, NEU1, IL1RAP, METTL14, COL4A4, FAM3D, CYP8B1, ASCC3, AFP, AFMID, ANGPTL8, NFYB, PDK1, PTPN2, MPST, DSC3, RPP25, TRPM3, VTI1A, TCAF1, STUM, RANBP10, HSD17B8, SERTAD4, CAPN8, SCN2A, PDLIM5, C19orf25, DDO, GCG, TTC9, ERI3, ZDHHC13, GPM6A, C1RL, EIF4B, REEP1, FXYD1, ENO3, PSCA, SLC12A1, BTBD17, SETDB1, MST1, ABLIM3, CGREF1, SMARCD1, PDYN, AMDHD1, RNASE6, SFTPC, CHGB, IYD, TCEA3, APOD, ARX, TOMM20, SLC32A1, IFIT1, PMP2, XYLB, ECI2, UROS, FGGY, C5orf22, ATG9A, AKAP12, HID1, JTB, TM9SF1, CDCP1, SPARC, PPM1L, CLCA1, TMEM68, PCTP, SYT1, TUT7, SMIM24, CAMLG, PDZK1IP1, PNPLA8, GFAP, KRT222, SLC26A2, NLGN3, AMER2, PIPOX, CTSE, AKTIP, UHRF2, PEX19, ARID2, CYLD, BRAF, MGAM2, SULT1C2, TTYH1, TAGLN3, FAM3A, ATP2B2, MACO1, ACE2, C2CD4C, ANAPC4, CDC42SE2, GNG3, GFER, FDX1, SERPINB3, ANKLE2, AP5Z1, ESF1, DNAJC6, KRT10, ADA2, LDHC, F11, DHRS9, LARP4, KRT16, QDPR, GRB14, CD163L1, SEC14L2, MTX3, EP400, GBA3, NFYC, RPL38, SFPQ, PDE2A, KCNA2, MRPS12, KIF1B, COL6A5, SNCA, POGLUT1, UPK1B, TAMM41, PNMA3, LRMDA, VARS1, DCAF11, SAC3D1, ELOF1, MB, DNTTIP1, SCD, KLK3, NRAP, BIN3, PREX1, WNT2B, PRCC, PARP16, ARHGAP27, ATP6V0C, CLCA4, CLVS2, TRIM36, REEP6, ST3GAL4, GLUD1, ACY3, BMP1, FBXL8, FXN, AMBRA1, YAF2, EXTL2, MSH5, PON3, PI4KB, ST6GAL1, PMM1, FYN, DIP2C, TBC1D2B, ENPP6, ATP6AP2, TTC9B, SERPINB10, STEAP4, PIK3CA, LRIG1, PRR36, PCK1, RPL7L1, SPOCK2, NANP, LCMT1, EPDR1, TIMM17B, CC2D1B, RAI14, PLA2G6, SAPCD2, AMD1, FTCD, MYZAP, B4GAT1, GTF3C4, FMO1, PTK7, SNX30, IRGC, PGC, LPCAT4, CNNM4, PDE11A, NOTCH3, SLC1A3, TMPRSS5, C6orf120, SBF1, ACAT1, PIP5K1C, CMYA5, ING1, FEZ1, CLC, MAGEA4, ARHGAP26, PUS10, SYVN1, CHKB, BACC1, EPM2A, TMOD4, GNE, CEACAM7, RAP2A, RPS4Y1, PTN, SRP19, INSL5, RSBN1, MYOZ2, TOR1B, INPP5B, PEA15, FSTL3, ALDH4A1, EML4, CYS1, MGAT4B, NTN4, RPS6KA2, FARS2, DYNC1I2, MORF4L1, SMPDL3A, CRTAC1, HTRA3, RHBDD2, PPP2R1B, CSRP3, LDLRAP1, RBBP6, GFRA2, GDI1, TPST2, ZFYVE19, ASH1L, YOD1, PCP4, NOC2L, SLC27A5, NDUFAF7, OTUD6B, ALG12, SLFN11, SCAP, A1BG, BCAP29, ARSL, SMPX, CPNE4, BNIP3, CELA2B, MECP2, PTPN13, FAM151A, HOGA1, SREBF1, GALNT11, SLC35B2, CEP131, HDGFL2, GRB7, FABP1, SEMA3C, AGL, SYCN, ZNF622, SLC36A1, IRF4, SPAG9, SULT1B1, SARM1, MYL2, STXBP6, ORM2, SIGLEC1, CDC42EP4, EGFLAM, CYFIP1, SDS, RIOX2, CA5A, GAP43, NME6, RDH10, TLK1, HGD, CALB2, PTPRN, GNB3, GDPD3, EEPD1, TRAPPC9, USP48, SMIM22, ABCB10, SOS1, YWHAH, DAO, PLSCR4, MTIF2, CYP3A5, H1-4, MIOX, SENP3, CAMKK1, DNM1, CABP1, RPUSD2, POMK, TMEM141, RPL36AL, LRRC4B, FAHD2A, ADIPOQ, GTF2H1, KIAA1210, GLMN, SLC2A5, PALD1, MLPH, LONP2, NBEAL1, EIF3G, CABS1, TAT, MAP4, CYP4F3, MGAT2, PSG9, PAH, PARP9, PM20D2, PRKDC, RPS6, NMRAL1, CFAP184, NLRP1, H2AC20, AMY2A, ADSS1, PSMD13, GATC, P4HTM, F3, PTGDS, DICER1, GNB5, CHD3, PSD3, PDSS2, KLK6, CMBL, SLC22A12, PLPP1, SGIP1, MYH3, MEIS1, DHRS7, POMP, PSAPL1, CNTROB, KLHL22, TSC1, ARNT, RASAL1, GP1BB, MYL1, UTP14A, RHOF, CYP4F2, PLIN2, PTK2B, TBC1D22A, TTPA, LMF1, ABCC6, PNCK, CTRB2, MTHFS, HAO2, SLC22A7, LYPD3, STON1, ITPKB, ANKRD22, ENTPD5, COBL, CYP1A2, GPATCH4, MAP4K2, PRKCE, SPRR3, CAMK4, CRYZ, DPP10, KIFAP3, GIMAP6, TMEM168, TGM3, PC, EIF3J, MTHFD2, TTC7B, SLC14A1, PLXNC1, GAMT, TANC1, ECH1, REEP3, SLC36A2, PECR, ALDOC, ANKZF1, PHKG2, KRT6B, TNNI2, TFCP2, MCCC2, ACY1, RPS2, H6PD, CPLX2, RTKN, SLC30A3, GFRA1, HLA-DQA1, TXNIP, HEPH, CACNA2D3, INA, POLDIP2, SASH1, COL4A2, FMNL2, CLEC14A, BCL2L15, SLC12A5, PADI2, MSRA, ALDH8A1, CD200, KRT2, CYP4A11, ECM2, NRXN1, IDO1, NEGR1, RXRA, OASL, ETFRF1, TIMM29, SLC25A42, ACMSD, LRRC8C, ADI1, PMFBP1, NUDT12, FASN, FSD1, SUGP2, DUOX2, SDC4, DLGAP1, CHST5, AOC1, MAPK8IP3, AMY2B, MPC1, HLA-DRB5, MRPS26, A2ML1, CNRIP1, MTMR2, CA8, CT45A6, NSD3, BBOX1, ERAL1, CDH16, MOCS1, NUP210L, TPPP, NCS1, ALKBH8, KRT73, SUGCT, SULT2B1, UGT2B10, DUS2, RRP1, ACOT1, SULF2, LIMK2, GKN1, UNC13A, DNAH17, LMBRD2, HPGDS, ITGBL1, ZNF318, SELENOP, CDHR5, ALDOB, CLTRN, ANGPTL6, ARFIP2, PPP1R1A, RILP, HSD17B6, MAFF, P2RX1, S100A1, COQ10B, BCAP31, UGT1A9, GRIN1, ATP6V0A4, HOMER1, FBXO21, PTP4A1, PGAP1, SLC5A2, GRM3, AP3S2, ACOT13, ATP11C, TIMM21, RHOU, SEZ6L2, AKNA, KRT15, KRT72, APBB1, NSUN6, DPY19L1, MPZ, ISY1, CYP2D6, SLC9A3, HBQ1, AK4, METTL13, ARG2, CARMIL2, TRIT1, APBA2, RGN, NOP16, DDT, CRACD, NDUFAF4, PTPRN2, APOA2, CYBRD1, CPT1C, AKAP8L, ACAA1, MALT1, ADGRL2, FAH, PTGR1, SFTPD, UBASH3B, TDRD12, VPS25, SERPINE2, TGM1, SLC19A3, POMGNT2, KCTD8, CLDN11, PYROXD2, VMAC, PCYOX1L, WNT11, PFN4, PCYT2, DHRSX, TNK1, TAF9, CDK18, TRIM26, ZNF346, SLC35A2, CHDH, SLC25A10, GUSB, SLIT2, TMCO4, LPAR3, CA4, SMG6, TMEM87A, SLCO4C1, CASKIN1, BCL10, RWDD1, TM7SF2, HAPLN2, ANKRD50, TFR2, CPS1, LCLAT1, AMT, CPA2, LGALS7, NUDCD1, SLC3A1, TMEM106B, ARFGEF3, CCDC171, FMO5, PLIN1, TNNI1, RBM33, FAM25A, PIGBOS1, SHANK3, FABP7, DMPK, CALML3, BAHCC1, CKB, FXYD2, ACADSB, UGT1A3, PRODH2, DIPK2A, PALM3, TXLNB, GALK1, GSTZ1, SCAI, FADS2, YIF1B, GSDME, MTFP1, BCO2, EPHA4, ETV6, SMUG1, SLC31A1, PWWP2A, HSD11B2, UCKL1, PRRT3, CIP2A, ARFGAP3, LUC7L, RPL22, WDR11, NOP56, GGCX, THEMIS, ELOVL5, TFF3, EFNB2, BUD13, GCSH, LETMD1, GALNT4, NCKAP1, ACAT2, REG3A, LYST, DMKN, NEFM, ATP8B1, AGAP1, INTS8, AIF1L, HCN2, SULT2A1, MAPK9, TFAP2D, GPCPD1, ZMYM3, DGKZ, GRM2, ZMPSTE24, ATP6V0A2, ARHGEF10L, SVIP, SELL, EPHB3, FHIP2B, MELTF, AGXT, PLCB1, MEP1A, MAPRE3, ASPDH, TMEM132A, EIF2A, ADAMTSL5, MLXIPL, RPL26, IL1RN, NOVA1, CPT2, OMG, SPP2, ARL6IP6, ADCYAP1R1, LDAF1, GPX2, TRIM72, MAP7, SATB2, MADD, PAM, LIX1L, SLC7A8, NAPSA, SPATA31H1, ACTG1, SERPINF2, ATAT1, SLC35A3, CCNT1, PLCD3, CYB5A, IQSEC2, ATP6V1B2, LARP7, SLC38A4, LGALS4, PLXND1, LY6D, DPYSL2, KDM1B, DHRS3, ANXA9, CRYAA, SELP, TSPAN13, YAP1, MICALL2, TRAPPC13, PSAT1, NOMO1, EPS8L3, SMOC1, SULT4A1, ATP1B1, IL33, AHR, PTPRS, LEFTY1, TDRD5, DGAT1, PCDH9, CCL21, GABARAPL2, GHRL, ARHGAP23, CDHR2, GAD2, GCK, ECSIT, RASGRF2, REG1B, IGFBP5, RPS29, BRSK1, LPGAT1, CCNK, IDI1, TCF20, NGEF, DPP7, SGTB, ARHGEF7, TKTL1, SMS, GDPD1, SLC9A6, EBP, AMN, SEC61B, L1CAM, DEFA1, DENND2C, BOK, SIDT1, ADAM23, CTDSPL2, UGT2B7, PCDHA7, YES1, SLC5A12, WDR81, NKAIN4, CHP2, IMP4, PRODH, KRTCAP3, UPK2, PGA3, PLP1, SLC6A11, ROGDI, CLDND1, PTTG1, STK3, AGAP2, ASGR1, IGFBP6, EPHB2, DPH5, ANAPC5, CROT, TKFC, SERPINI1, FAM171B, CPE, FBL, DCX, ACP6, THY1, HMCN1, SDF4, LY6H, GOT2, AQP4, DNAJC12, CTHRC1, SCML1, CXCL13, ABCB7, SFTPB, SERPINB2, GNPAT, SMARCA2, FAM171A2, AFF3, ATP2C1, CHST3, MICAL2, FUT3, TTYH3, PNPO, CLTB, DLG4, GRAMD2B, PAIP2, CYP7A1, GTPBP3, VIP, RFK, CKAP2, TRIM54, UGT1A10, GK, TTF1, NGLY1, BPNT2, DHX37, FMO3, GATA3, BUB1B, CASP10, SLC39A14, RPL35, ASB9, SLC25A18, GIPC2, ACSBG1, ALPK3, SYNPR, PVALB, CD99, CYP27A1, STAB2, NAT8, TUSC2, GDAP1, TNNT1, ACP3, ACTN3, RUFY3, INHBE, U2AF1L4, POLI, ZNHIT6, XDH, AAK1, ALDH3A1, CHGA, ZFYVE26, H1-0, TRIM32, SNCB, PXMP2, LEFTY2, CASTOR2
